Gene lists read by software from the paper's tables and supplementary files (Rummagene). Names were converted to human gene symbols, whatever the organism studied; row order is not kept.

Genes (10): GAPDH, HK2, IL1B, IL6, PDK4, PFKFB3, PFKP, PKM, SLC2A3, TNF
Column: mmc1.pdf-4-Unnamed_0
Caption: at this time point no differences in the expression of glycolytic enzymes were detected (**Figure S1**)  Document S1. Figures S1–S3 and Tables S1–S9

Paper: PMC10182650
